Paper: PMC6518646
Source: Rummagene, which extracts columns of genes from supplementary tables. Genes are given as human symbols even where the study used another organism, and not in the table's order.

Column: 12014_2019_Article_9231.nxml--Protein
Caption: Eight proteins (KIM-1, FGF-2**3**)  Hazards ratio (HR) for incident CVD (n = 224, 13.1%) in 1705 never smokers, expressed per 1 SD increment of protein biomarkersKIM-1FGF23MMP12CTSL1TNFR2UPARCCL3CX3CL1
Genes (8): HAVCR1 FGF23 TNFRSF1B MMP12 CTSL CX3CL1 CCL3 PLAUR
